Paper: PMC6849152
Source: Rummagene, which extracts columns of genes from supplementary tables. Genes are given as human symbols even where the study used another organism, and not in the table's order.

Column: mmc1.docx-0-ID
Caption: Supplementary Tables 1 and 2
Genes (8): C4A C5 C9 C12orf57 C6 C2 C7 C3
